Paper: PMC8070919
Source: Rummagene, which extracts columns of genes from supplementary tables. Genes are given as human symbols even where the study used another organism, and not in the table's order.

Column: biomedicines-09-00426.nxml--Transporter
Genes (12): ABCB1 ABCC2 ABCC4 ABCG2 SLC22A2 SLC22A4 SLC22A5 SLC22A6 SLC22A7 SLC22A8 SLC47A1 SLCO4A1
